Paper: PMC10805306
Gene lists read by software from the paper's tables and supplementary files (Rummagene). Names were converted to human gene symbols, whatever the organism studied; row order is not kept.

Column: pgen.1011034.s003.pdf-0-Gene
Genes (20): ADAMTS2 ANKRD55 CCBE1 CCND2 CDH20 CDHR2 FRMD4B IZUMO2 KIAA1549 LEPR MPIG6B NADSYN1 NR2F6 NTRK2 PLXND1 PPP4R4 SCMH1 SKAP1 SPEGNB ZNF367

Column: pgen.1011034.s003.pdf-1-CGNL1
Genes (8): ANKRD55 B3GLCT CCBE1 CCND2 FLACC1 IFT56 SPEGNB ZNF367
